Paper: PMC11101466
Source: Rummagene, which extracts columns of genes from supplementary tables. Genes are given as human symbols even where the study used another organism, and not in the table's order.

Column: 41531_2024_Article_714.nxml-Table_2-Abbreviation
Genes (12): AP2B1, APP, CPLX2, LAMP2, NPTX1, NPTX2, NPTXR, PEBP1, SCG2, STX1B, STX7, VGF
